Paper: PMC7925885
Gene lists read by software from the paper's tables and supplementary files (Rummagene). Names were converted to human gene symbols, whatever the organism studied; row order is not kept.

Column: fgene-12-634553.nxml--Gene
Caption: identified by SMR and HEIDI test for Westra eQTL and GTEx blood eQTL data (**Table 2**)  Identification of 15 genes by the SMR and HEIDI analysis for vitiligo susceptibilityPPP3CACASP7FADS1FADS2HERC2SPATA2L1DEF8IRF3TEFSUOXGZMBCDK101ASIPRPS26UBASH3A
Genes (13): ASIP, UBASH3A, FADS1, RPS26, IRF3, TEF, DEF8, CASP7, SUOX, FADS2, HERC2, PPP3CA, GZMB

Column: Table_1.XLSX-Table_S1-Unnamed_3
Caption: 9, 5, and 4 genes (27 genes are unique) with a PHEIDI > 0.01 (**Supplementary Table 1**)  Pleiotropic associations between genes and vitiligo  Click here for additional data file
Genes (27): IRF3, FADS1, PPP3CA, GZMB, TEF, RPS26, SPATA2L, PRRG2, PMM1, HERC2, SUOX, SPATA33, CDK10, SNU13, ASIP, UBASH3A, MAP1LC3A, ALDH2, CASP7, FADS2, CHMP1A, SARNP, SPG7, MEI1, JAML, SEPTIN2, DEF8
